Source: Rummagene, which extracts columns of genes from supplementary tables. Genes are given as human symbols even where the study used another organism, and not in the table's order.

Genes (20): ALDOA, BCAS2, CCZ1, CTPS1, CUL3, FHL1, MAP7, RPL10, RPL19, RPL23A, RPL32, RPL37A, RPL6, RPLP0, RPS15, RYBP, SLC39A6, SMAD2, SSX2IP, SV2A
Column: 1471-2105-13-270-S4.xlsx-Sheet1-Unnamed_2
Caption: simulating a normal-disease case with six different scenarios (see Additional files 1, 2, 3, **4**)  Additional file 4In this file, we have cited the subsets of genes according to the mAP-KL method  Click here for file

Genes (14): AKR1A1, BZW1, CAPNS1, COL3A1, CUL3, EFCAB14, GPNMB, PITPNA, PTTG1IP, SEC24D, SEC31A, SPARC, TAP1, TRAF4
Column: 1471-2105-13-270-S4.xlsx-Sheet1-Unnamed_4

Genes (20): ARHGEF7, CCL5, COL6A3, DDX3Y, EIF1AY, GBP1, HIF1A, HPS5, IFITM1, ISG20, MLEC, MTF2, MX1, PAX8, PCGF2, RGS1, SEC31A, SRSF9, UBE2L6, ZNF197
Column: 1471-2105-13-270-S4.xlsx-Sheet1-Unnamed_6

Genes (20): ADARB1, ANXA2, ANXA5, CANX, CLU, DBN1, GSTM1, GSTM2, GSTM4, HNRNPA3, HSPD1, PLN, PRKCQ, RACK1, RPL15, RPL37, RPS15, RPS21, SND1, USP11
Column: 1471-2105-13-270-S4.xlsx-Sheet1-Unnamed_8

Genes (15): ELAVL3, FBXO28, FOXJ3, GAS2, LCAT, MIEF1, MRPL3, MYH3, PPP2R1A, PSG2, PTPRK, RAX, RIPOR2, RPL23, SF3B1
Column: 1471-2105-13-270-S4.xlsx-Sheet1-Unnamed_10

Genes (18): AMPD2, CEACAM3, DDX19A, FGG, HSPB2, MLLT11, MYH7, NDUFS2, PFN2, PNP, PTAFR, PTPRB, RACK1, RARRES1, TMCO1, VEGFD, WNT10B, ZBED4
Column: 1471-2105-13-270-S4.xlsx-Sheet1-Unnamed_12

Paper: PMC3542193
